Paper: PMC8184746
Source: Rummagene, which extracts columns of genes from supplementary tables. Genes are given as human symbols even where the study used another organism, and not in the table's order.

Column: 42003_2021_2195_MOESM5_ESM.xlsx-Fig_3d-Unnamed_1
Caption: The datasets generated and analyzed during this study are available from Supplementary Data **1**  Supplementary Data 1
Genes (25): ACKR2 ARHGEF15 ATP5PF BAG6 C2 C3 C5 C6 C7 CD80 CLIC1 DIO2 DIO3 F2 F3 F5 F7 GPANK1 HMX1 MAB21L3 MSH5 PLEKHM1 PRB3 RLN2 TWF1
